Paper: PMC10959309
Source: Rummagene, which extracts columns of genes from supplementary tables. Genes are given as human symbols even where the study used another organism, and not in the table's order.

Column: LI-41-84.nxml-Table_3-Cytokines
Genes (6): TNF IL17A IL6 IL10 IL4 IL2

Column: LI-41-84.nxml-Table_4-Gene_Symbol
Genes (20): MCAM PDE4DIP SLC4A10 GPR85 ATP1A4 ZC2HC1A HOXA1 FGF2 KIT TNFSF13B CA12 IL12RB2 NTRK2 CCR6 KIF5C TRIM2 PALLD HLF CDH1 AKAP12
